Paper: PMC6764677
Source: Rummagene, which extracts columns of genes from supplementary tables. Genes are given as human symbols even where the study used another organism, and not in the table's order.

Column: pone.0219276.s001.xlsx-Toxoplasma_PCR-Position_C_x; pone.0219276.s001.xlsx-Toxoplasma_PCR-Position_C_y; pone.0219276.s001.xlsx-Toxoplasma_PCR-WBC-Position_C_x
Caption: analysed by Toxoplasma-qPCR, 964 by Pneumocystis-qPCR, and 37 samples were analysed by both methods (**S1 Table**)  Spreadsheet of raw data.(XLSX)  Click here for additional data file
Genes (8): C12orf57, C2, C3, C4A, C5, C6, C7, C9

Column: pone.0219276.s001.xlsx-Toxoplasma_PCR-Position_F_x; pone.0219276.s001.xlsx-Toxoplasma_PCR-Position_F_y; pone.0219276.s001.xlsx-Toxoplasma_PCR-WBC-Position_F_x
Caption: analysed by Toxoplasma-qPCR, 964 by Pneumocystis-qPCR, and 37 samples were analysed by both methods (**S1 Table**)  Spreadsheet of raw data.(XLSX)  Click here for additional data file
Genes (10): ATP5PF, F10, F11, F12, F2, F3, F5, F7, F8, F9

Column: pone.0219276.s001.xlsx-Toxoplasma_PCR-Position_G_x; pone.0219276.s001.xlsx-Toxoplasma_PCR-Position_G_y; pone.0219276.s001.xlsx-Toxoplasma_PCR-WBC-Position_G_x; pone.0219276.s001.xlsx-Pneumocystis_PCR-Position_G_x; pone.0219276.s001.xlsx-Pneumocystis_PCR-Position_G_y
Caption: analysed by Toxoplasma-qPCR, 964 by Pneumocystis-qPCR, and 37 samples were analysed by both methods (**S1 Table**)  Spreadsheet of raw data.(XLSX)  Click here for additional data file
Genes (7): BAG6, C6orf47, CLIC1, GPANK1, MSH5, PRB3, WHR1

Column: pone.0219276.s001.xlsx-Toxoplasma_PCR-WBC-Position_C_y
Caption: analysed by Toxoplasma-qPCR, 964 by Pneumocystis-qPCR, and 37 samples were analysed by both methods (**S1 Table**)  Spreadsheet of raw data.(XLSX)  Click here for additional data file
Genes (6): C12orf57, C2, C3, C5, C6, C9

Column: pone.0219276.s001.xlsx-Toxoplasma_PCR-WBC-Position_F_y
Caption: analysed by Toxoplasma-qPCR, 964 by Pneumocystis-qPCR, and 37 samples were analysed by both methods (**S1 Table**)  Spreadsheet of raw data.(XLSX)  Click here for additional data file
Genes (9): ATP5PF, F10, F11, F12, F2, F3, F5, F8, F9
